Paper: PMC11058272
Source: Rummagene, which extracts columns of genes from supplementary tables. Genes are given as human symbols even where the study used another organism, and not in the table's order.

Column: 12276_2024_1188_MOESM1_ESM.docx-1-Symbol
Genes (9): PRDX6, PRX, STK3, GYPC, TPM1, MECP2, HERC3, CYP39A1, GDPD1
